Source: Rummagene, which extracts columns of genes from supplementary tables. Genes are given as human symbols even where the study used another organism, and not in the table's order.

Genes (6): ATP5PF, F2, F3, F5, F7, F8
Column: main.nxml--Code
Caption: fair. Based on the net content, F8 was (2.5% FAR) selected for further studies (**Table 7**)  Evaluation parameters for Farnesol loaded niosomes gel formulationF1F2F3F4F5F6F7F8

Paper: PMC8449029
